Paper: PMC11217446 (part 5 of 6)
Gene lists read by software from the paper's tables and supplementary files (Rummagene). Names were converted to human gene symbols, whatever the organism studied; row order is not kept.

Column: 41467_2024_49673_MOESM11_ESM.xlsx-Figure_1-Unnamed_42
Genes (7): DCDC1, TEAD4, KTI12, ZBTB35, FAM43B, WDR47, ELOB

Column: 41467_2024_49673_MOESM11_ESM.xlsx-Figure_1-Unnamed_43
Genes (7): HDAC1, TET2, ALDH1A3, ZNF563, TLE1, EMC2, LAS1L

Column: 41467_2024_49673_MOESM11_ESM.xlsx-Figure_1-Unnamed_44
Genes (7): TFB1M, ANKRD26, ABCD3, LSG1, PLPPR5, ERICH6, TMEM147

Column: 41467_2024_49673_MOESM11_ESM.xlsx-Figure_1-Unnamed_45
Genes (7): CA5B, LYPD5, EVL, THOC7, ACOT13, MED11, UBE2R2

Column: 41467_2024_49673_MOESM11_ESM.xlsx-Figure_1-Unnamed_46
Genes (7): UQCRFS1, LYRM7, TOP1, MED12, CARD6, ACR, GABPB2

Column: 41467_2024_49673_MOESM11_ESM.xlsx-Figure_1-Unnamed_47
Genes (7): VHL, AHCYL1, HEPN1, CBLB, TUSC3, MED19, MRPS5

Column: 41467_2024_49673_MOESM11_ESM.xlsx-Figure_1-Unnamed_48
Genes (6): KEAP1, UBA5, CCAR1, MED26, MYOD1, VMA21

Column: 41467_2024_49673_MOESM11_ESM.xlsx-Figure_1-Unnamed_49
Genes (7): AIF1, WDR20, NBN, CPTP, USP10, LRP2, MLLT3

Column: 41467_2024_49673_MOESM11_ESM.xlsx-Figure_1-Unnamed_50
Genes (7): WDR48, MGAT1, MPPE1, OR12D2, ARL13B, CYP3A7, WDFY3

Column: 41467_2024_49673_MOESM11_ESM.xlsx-Figure_1-Unnamed_51
Genes (7): AAMDC, PATE4, EGR1, ASPN, MTMR9, MRPL14, ZNF250

Column: 41467_2024_49673_MOESM11_ESM.xlsx-Figure_1-Unnamed_52
Genes (7): POTEI, MRPL16, CAB39, ALG10B, ZNF689, MTTP, EIF4G1

Column: 41467_2024_49673_MOESM11_ESM.xlsx-Figure_1-Unnamed_53
Genes (7): CCDC136, ANKRD45, OR5M9, S1PR2, APOOL, MRPL18, FBXO11

Column: 41467_2024_49673_MOESM11_ESM.xlsx-Figure_1-Unnamed_54
Genes (7): AQP6, MRPL32, CCDC152, SERBP1, FOXL2, PCDHAC1, BAG2

Column: 41467_2024_49673_MOESM11_ESM.xlsx-Figure_1-Unnamed_55
Genes (7): PGA4, BTBD7, SIT1, CDKN1A, GABRA1, CCL24, MRPL37

Column: 41467_2024_49673_MOESM11_ESM.xlsx-Figure_1-Unnamed_56
Genes (7): PGLS, SMARCB1, CISD2, MRPL44, CFAP210, CDKN2B, H2AB2

Column: 41467_2024_49673_MOESM11_ESM.xlsx-Figure_1-Unnamed_57
Genes (7): MRPL54, CCDC22, HHIP, CEACAM5, PNP, SRY, CSTB

Column: 41467_2024_49673_MOESM11_ESM.xlsx-Figure_1-Unnamed_58
Genes (7): MRPS24, CTNNB1, CERS6, SS18, CCR10, KCNQ3, POP4

Column: 41467_2024_49673_MOESM11_ESM.xlsx-Figure_1-Unnamed_59
Genes (7): RPLP1, CD2AP, KLLN, DENND4C, TMEFF2, MRPS34, CHRNB4

Column: 41467_2024_49673_MOESM11_ESM.xlsx-Figure_1-Unnamed_60
Genes (7): ECD, CHSY1, KLRC1, SCGB2A1, CDCA3, TOR1AIP1, MTG2

Column: 41467_2024_49673_MOESM11_ESM.xlsx-Figure_1-Unnamed_61
Genes (7): KRTAP26-1, TP53, FZR1, MTOR, FRMPD1, CLCN1, SEPSECS

Column: 41467_2024_49673_MOESM11_ESM.xlsx-Figure_1-Unnamed_62
Genes (7): MED19, MYBBP1A, ZMYM3, GPR162, CLEC2D, SLC7A5, HSDL2

Column: 41467_2024_49673_MOESM11_ESM.xlsx-Figure_1-Unnamed_63
Genes (7): MYC, CLEC6A, SPTA1, ADORA2B, MMAA, KATNA1, POGLUT2

Column: 41467_2024_49673_MOESM11_ESM.xlsx-Figure_1-Unnamed_64
Genes (7): NME7, SSX4B, TLE5, PALS1, CORO2B, KATNB1, KIF12

Column: 41467_2024_49673_MOESM11_ESM.xlsx-Figure_1-Unnamed_65
Genes (7): APLP1, KATNBL1, STAT3, NRGN, CTSV, KIRREL1, NUDCD2

Column: 41467_2024_49673_MOESM11_ESM.xlsx-Figure_1-Unnamed_66
Genes (7): BAX, OTC, FAM13A, OR1N2, TPRN, LAMTOR2, KCNA3

Column: 41467_2024_49673_MOESM11_ESM.xlsx-Figure_1-Unnamed_67
Genes (7): BBS10, RABEP2, TRPM3, LHPP, PAFAH1B1, KIF18B, FOXP1

Column: 41467_2024_49673_MOESM11_ESM.xlsx-Figure_1-Unnamed_68
Genes (7): GGCX, USP48, CCP110, KIFC1, SERPINB11, PALMD, LZIC

Column: 41467_2024_49673_MOESM11_ESM.xlsx-Figure_1-Unnamed_69
Genes (7): PELO, SMAD5, CEACAM20, XKRX, LATS2, GOSR2, NANP

Column: 41467_2024_49673_MOESM11_ESM.xlsx-Figure_1-Unnamed_70
Genes (7): HMGXB4, OR6C6, ZNF614, PGS1, CGB2, UQCC5, LGI1

Column: 41467_2024_49673_MOESM11_ESM.xlsx-Figure_1-Unnamed_71
Genes (7): SULT1C3, BORCS5, ARHGAP25, HSD17B13, CHAMP1, PKMYT1, SLC66A1

Column: 41467_2024_49673_MOESM11_ESM.xlsx-Figure_1-Unnamed_72
Genes (7): COP1, CNTNAP5, BCORL1, MAPRE1, IFNAR1, POC5, TGFBR2

Column: 41467_2024_49673_MOESM11_ESM.xlsx-Figure_1-Unnamed_73
Genes (7): CCND2, SLC1A3, TRIM8, CYP39A1, PWP1, IRF9, NAA16

Column: 41467_2024_49673_MOESM11_ESM.xlsx-Figure_1-Unnamed_74
Genes (7): EGLN2, SLC43A2, NOVA1, CRIM1, VIPR2, KATNBL1, RIOK1

Column: 41467_2024_49673_MOESM11_ESM.xlsx-Figure_1-Unnamed_75
Genes (7): CRYGD, RNPEP, KCNK17, STAR, DNAI4, PABPC1L2B, FCGBP

Column: 41467_2024_49673_MOESM11_ESM.xlsx-Figure_1-Unnamed_76
Genes (7): YWHAE, FHL2, RPTOR, DDX28, PERP, KIF2B, STXBP6

Column: 41467_2024_49673_MOESM11_ESM.xlsx-Figure_1-Unnamed_77
Genes (7): SDHA, KIFC1, GABRG1, ZFP36L2, THRA, GABRP, PGM5

Column: 41467_2024_49673_MOESM11_ESM.xlsx-Figure_1-Unnamed_78
Genes (7): SLC25A3, GLRB, ABCA1, PTAFR, KRTAP17-1, BICRA, TP53

Column: 41467_2024_49673_MOESM11_ESM.xlsx-Figure_1-Unnamed_79
Genes (7): SLC9A2, LAX1, RACK1, PTTG1IP, TRIM49C, ADAM9, GPRASP2

Column: 41467_2024_49673_MOESM11_ESM.xlsx-Figure_1-Unnamed_80
Genes (7): LRRIQ3, GRB10, ANKAR, SOS1, RGPD2, TTLL1, IFIH1

Column: 41467_2024_49673_MOESM11_ESM.xlsx-Figure_1-Unnamed_81
Genes (7): SYCP1, HIPK4, SEC63, IFT22, BCO2, MAGOHB, ZNF175

Column: 41467_2024_49673_MOESM11_ESM.xlsx-Figure_1-Unnamed_82
Genes (6): TADA2B, IGFALS, MAP4K4, BRMS1, HIVEP1, TUBB2B

Column: 41467_2024_49673_MOESM11_ESM.xlsx-Figure_1-Unnamed_83
Genes (6): CCDC62, HTR1D, METTL6, VAX1, ITGAX, TAF1C

Column: 41467_2024_49673_MOESM11_ESM.xlsx-Figure_1-Unnamed_84
Genes (6): TBL3, MRC1, WDR62, KATNB1, ITGB1, CCNI

Column: 41467_2024_49673_MOESM11_ESM.xlsx-Figure_1-Unnamed_85
Genes (6): MTX3, TEAD1, ZFP69, EIF1AD, ITSN1, KCNH3

Column: 41467_2024_49673_MOESM11_ESM.xlsx-Figure_1-Unnamed_86
Genes (6): MRPS5, JUP, NR2E1, EIF4A1, CCDC86, TEX10

Column: 41467_2024_49673_MOESM11_ESM.xlsx-Figure_1-Unnamed_87
Genes (6): CLEC7A, MSH2, KCNH8, TFB1M, GCM1, OAZ2

Column: 41467_2024_49673_MOESM11_ESM.xlsx-Figure_1-Unnamed_88
Genes (6): IGHMBP2, OR1E1, NSMAF, KCNN4, TRPC4AP, CLK3

Column: 41467_2024_49673_MOESM11_ESM.xlsx-Figure_1-Unnamed_89
Genes (6): KIAA0232, LGALS12, COL24A1, OR1L3, TRPM1, OR2J2

Column: 41467_2024_49673_MOESM11_ESM.xlsx-Figure_1-Unnamed_90
Genes (6): LILRB4, L3HYPDH, TRRAP, CXCR5, OR5K4, OR4F15

Column: 41467_2024_49673_MOESM11_ESM.xlsx-Figure_1-Unnamed_91
Genes (6): OR8K1, MAGT1, FHIP2B, OR5L2, LY9, UBAP1

Column: 41467_2024_49673_MOESM11_ESM.xlsx-Figure_1-Unnamed_92
Genes (6): MED7, FKBP11, MED19, PEX13, P2RY6, UFL1

Column: 41467_2024_49673_MOESM11_ESM.xlsx-Figure_1-Unnamed_93
Genes (6): PDLIM7, MED24, PON2, GOLGA8N, MR1, URB2

Column: 41467_2024_49673_MOESM11_ESM.xlsx-Figure_1-Unnamed_94
Genes (6): PIK3IP1, MYRIP, PPP1R15A, HECTD2, UTP15, MYO1H

Column: 41467_2024_49673_MOESM11_ESM.xlsx-Figure_1-Unnamed_95
Genes (6): IL13RA1, WDR12, PRLR, NDUFAF6, PRR5L, RAB5C

Column: 41467_2024_49673_MOESM11_ESM.xlsx-Figure_1-Unnamed_96
Genes (6): WDR3, NME9, PRSS23, SLC35A5, KCNG2, SIGLEC9

Column: 41467_2024_49673_MOESM11_ESM.xlsx-Figure_1-Unnamed_97
Genes (6): TCTN1, PSME2, WDR5, OR4F3, TAGLN3, KIAA1217

Column: 41467_2024_49673_MOESM11_ESM.xlsx-Figure_1-Unnamed_98
Genes (6): PTCH2, TASP1, NAT9, TMEM63B, WTIP, OR52N4

Column: 41467_2024_49673_MOESM11_ESM.xlsx-Figure_1-Unnamed_99
Genes (6): ZNF469, PTGER3, VN1R2, OR6C74, TRIM25, NPIPB3

Column: 41467_2024_49673_MOESM11_ESM.xlsx-Figure_1-Unnamed_100
Genes (6): NECTIN2, OR8K5, ANXA8L1, PACS1, WAC, ZNF518A

Column: 41467_2024_49673_MOESM11_ESM.xlsx-Figure_1-Unnamed_101
Genes (6): QSER1, ARPC4, OR9K2, ZNF705B, PGBD1, ZBTB11

Column: 41467_2024_49673_MOESM11_ESM.xlsx-Figure_1-Unnamed_102
Genes (5): PPP1R17, CCND2, RAB5C, PA2G4, ADAT3

Column: 41467_2024_49673_MOESM11_ESM.xlsx-Figure_1-Unnamed_103
Genes (5): PRAM1, PATE4, CD3G, RETNLB, ANGPT1

Column: 41467_2024_49673_MOESM11_ESM.xlsx-Figure_1-Unnamed_104
Genes (5): RHBDL2, PRB2, BCAP31, CEP104, PLXNC1

Column: 41467_2024_49673_MOESM11_ESM.xlsx-Figure_1-Unnamed_105
Genes (5): RMDN2, PRMT3, CCNH, CNOT10, PPFIA1

Column: 41467_2024_49673_MOESM11_ESM.xlsx-Figure_1-Unnamed_106
Genes (5): CD83, GIMAP2, RNF138, RNF19B, PRR12

Column: 41467_2024_49673_MOESM11_ESM.xlsx-Figure_1-Unnamed_107
Genes (5): RNF168, CFTR, SCAMP1, RACK1, SGCZ

Column: 41467_2024_49673_MOESM11_ESM.xlsx-Figure_1-Unnamed_108
Genes (5): ROS1, CLEC1A, SIM2, ADGRV1, SCRT2

Column: 41467_2024_49673_MOESM11_ESM.xlsx-Figure_1-Unnamed_109
Genes (5): SENP1, SMARCB1, CPNE4, SAFB2, HEATR3

Column: 41467_2024_49673_MOESM11_ESM.xlsx-Figure_1-Unnamed_110
Genes (5): SLC2A5, SERPINB4, CSPP1, HSDL2, SPATA31A7

Column: 41467_2024_49673_MOESM11_ESM.xlsx-Figure_1-Unnamed_111
Genes (5): SPINK13, STPG2, IFT22, SLC17A5, DBX2

Column: 41467_2024_49673_MOESM11_ESM.xlsx-Figure_1-Unnamed_112
Genes (5): TARP, SMIM7, DRD2, TREX2, KLC3

Column: 41467_2024_49673_MOESM11_ESM.xlsx-Figure_1-Unnamed_113
Genes (5): EPGN, SPARCL1, TAS2R42, TULP4, LURAP1L

Column: 41467_2024_49673_MOESM11_ESM.xlsx-Figure_1-Unnamed_114
Genes (5): SRD5A3, EXD3, ZNF627, MECR, TBC1D14

Column: 41467_2024_49673_MOESM11_ESM.xlsx-Figure_1-Unnamed_115
Genes (5): GPALPP1, PALB2, AKT1S1, TEX26, TMEM164

Column: 41467_2024_49673_MOESM11_ESM.xlsx-Figure_1-Unnamed_116
Genes (5): RSKR, IL23A, TRMT10A, CA7, TM4SF4

Column: 41467_2024_49673_MOESM11_ESM.xlsx-Figure_1-Unnamed_117
Genes (5): CCNJ, TRPV6, SIGMAR1, TMC1, INHBB

Column: 41467_2024_49673_MOESM11_ESM.xlsx-Figure_1-Unnamed_118
Genes (5): CDK2, SIPA1L3, UPK1B, TMEM138, MANSC1

Column: 41467_2024_49673_MOESM11_ESM.xlsx-Figure_1-Unnamed_119
Genes (5): WNT7A, CELF4, MC2R, SLC6A17, TTC33

Column: 41467_2024_49673_MOESM11_ESM.xlsx-Figure_1-Unnamed_120
Genes (5): TFB2M, XKR4, NAPA, UGT1A5, CEP63

Column: 41467_2024_49673_MOESM11_ESM.xlsx-Figure_1-Unnamed_121
Genes (5): LHFPL7, XPO7, VPS33B, COX7B, NDUFC2

Column: 41467_2024_49673_MOESM11_ESM.xlsx-Figure_1-Unnamed_122
Genes (5): XRCC1, CSTA, ZBTB14, TP53, NGDN

Column: 41467_2024_49673_MOESM11_ESM.xlsx-Figure_1-Unnamed_123
Genes (5): VCX, ZCRB1, CTSL, YWHAB, NONO

Column: 41467_2024_49673_MOESM11_ESM.xlsx-Figure_1-Unnamed_124
Genes (5): NUTM2G, ZNF790, DBP, ZBTB47, ABCD4

Column: 41467_2024_49673_MOESM11_ESM.xlsx-Figure_1-Unnamed_125
Genes (5): DENND6A, ZNF823, ARFIP1, OR2J2, ZFP30

Column: 41467_2024_49673_MOESM11_ESM.xlsx-Figure_1-Unnamed_126
Genes (5): ZNF155, CADM2, AAK1, PLA2G4C, DIXDC1

Column: 41467_2024_49673_MOESM11_ESM.xlsx-Supplementary_Fig_1-Unnamed_8
Genes (656): SF3B6, WDR55, RFC4, DDX6, BCAS2, CCT8, TRMT5, ABT1, PFDN2, ZBTB35, WDR25, KNL1, RACK1, EBNA1BP2, PFDN6, POLR1C, NARS1, EXOSC2, YARS2, RPS11, MED6, RPS14, CCT3, RFC5, RPL17, WDR70, DAP3, POLR2L, EIF2S1, ECD, FARSA, POLD2, PRPF4, HMGCS1, PRPF38B, TUBGCP3, RPS21, RRM1, RPS3, HSPA8, RBBP6, SNRPA1, FARSB, NLE1, CHMP6, ARCN1, ATP5F1A, GINS1, BUD31, RSL1D1, RPA1, POLR2C, NOM1, HARS1, YKT6, RPL9, SMC6, NUP85, NAA25, USP5, LTV1, METTL16, RPS10, RPLP2, SPC24, NUP160, ATP5F1B, KANSL3, ATP6V0B, INTS2, MTG2, SNRNP70, SLC35B1, CCT2, RRP9, NDC80, ATP6AP1, UBA52, CIAO1, TICRR, CAPZB, NOL6, PSMA2, CHMP2A, EIF5B, TRAPPC8, TAF1C, VMA12, POLR2E, ATP6V0D1, ELP6, PRPF8, INTS3, HNRNPC, RPP38, ALG2, MCM7, VPS13D, ARPC4, UTP25, TRAPPC1, PDCD11, ARL2, SRSF7, DDOST, MED17, ACTL6A, PRPF3, RBMX, POLR3A, RPL35, HINFP, HSPA5, HAUS7, RPS19, DONSON, GNL2, INCENP, MZT1, EXOSC3, AHCY, YEATS4, PSMB7, RPS15A, SOD1, USP39, NUCLEOLIN, LSM3, ALG1, ERH, PCF11, PSMB2, FEN1, RPL5, PSMB3, NGDN, AAMP, ATP5PB, GEMIN5, GTF2A2, WDHD1, WDR33, TUBG1, KPNB1, PSMD4, GRPEL1, PRMT1, RNPS1, PCNA, PPWD1, PAK1IP1, TSEN54, NOP14, DHX8, LSM11, NAA50, MIS12, YARS1, SART3, GAPDH, SYS1, RAD51, COPE, CSTF3, PWP2, PDRG1, TOMM22, MTREX, DDX55, GGPS1, GTF2H3, RNGTT, RPF2, RBBP5, SEC61A1, RPF1, MED20, WDR75, POLR2I, NUP133, FTSJ3, SLC7A6OS, POLR2F, RPS23, UBL5, CDC16, NMD3, NOL12, CEBPZ, POLD1, XPO5, CDK9, RPLP0, UBA1, PRPF31, IGBP1, SMC2, MED14, RPS15, RPL7A, U2AF1, NSMCE1, HSPA9, RAE1, CDC5L, UFD1, BUB3, SPRTN, SARS2, ANAPC11, SMC5, DYNC1H1, GTF2B, HAUS3, CINP, BRD4, PSMD12, SKP1, CHERP, RPL27A, RPL18, ABCF1, MRPL45, TBCD, CDC73, IMP4, CCT6A, RPS26, SNRPC, SF3A2, PES1, GPKOW, ORC1, VPS25, PSMD7, THOC5, TUBA1B, NEDD1, NDUFAB1, CRNKL1, WDR82, TIMM23, SHQ1, CNOT3, RPN1, COPS3, NAA20, MAT2A, PRIM1, TUBGCP4, SRSF2, HJURP, DHX15, CDC123, SACM1L, SMC3, SNU13, UTP15, ELP1, SRRT, RPS16, ACTR2, RPL19, RPL7L1, RABGGTB, TUT1, POLE2, MCM2, NSA2, ATP5MF, EIF1, HCFC1, DMAP1, NOL10, KAT8, PSMB1, RPTOR, PSMD1, RPL37, TARDBP, SMC1A, PPP1CB, PSMA3, PCID2, TOMM20, GTF3C5, POLE, RPS8, CDK1, CARS1, RPL34, EIF2B5, WDR3, CTCF, RPL11, RPL13A, BYSL, GTPBP4, UBE2I, CDIPT, AURKA, DTYMK, MED8, POP7, HAUS4, SSU72, LARS1, RPL31, CIAO3, RPS13, DYNLRB1, DDX47, FBL, PPP4C, GUK1, PRPF6, SYMPK, EIF3A, CCT5, ZMAT5, PSMD8, RPL4, ISG20L2, PSMA7, RPL14, TTC27, NOP10, POLR2B, MCM5, NKAP, EIF2B1, EXOSC9, DNAAF10, RUVBL1, SF3B3, DHDDS, U2AF2, SNRNP35, MDN1, CHAF1B, UTP4, POLR3K, PRPF19, PPIL4, XRCC6, UBA2, CPSF3, AFG2A, RBM14, RPL27, RPL38, AARS1, RUVBL2, EEF2, ORC6, TSG101, KRR1, SUPT16H, NUP93, GSPT1, CRCP, UBA3, PSMC4, DDX18, TPT1, RPS12, MRPS6, RIOK1, PSMD6, RAN, PSMB4, CSNK2B, LSM2, SUPV3L1, NIP7, EIF2B3, ELL, SFPQ, NUF2, SNRPD2, ELP5, HNRNPL, PSMA1, MCM3, SNRNP200, COPS6, DKC1, TOMM40, RPL3, COASY, LRR1, URB1, MFAP1, MCM6, WDR18, GPN2, CDC37, SAP18, RPS9, FDX2, WDR43, SRSF1, NAPA, CTU2, DBR1, CDC20, ERCC3, MRPS10, GTF3C4, POLR2A, SUMO2, PRC1, CSNK1A1, KARS1, TRAPPC3, NOC4L, RRP1, CCT4, NOP58, AP2S1, CTDP1, SEH1L, AASDHPPT, TIMM10, TRAPPC4, METTL14, UXT, RPS4X, CCNA2, NOP2, PSMC3, CENATAC, MED7, USPL1, FNTB, PMPCB, EIF5, GPN3, ATP6V0C, SON, CENPM, GTF3C1, RSL24D1, LSM8, EIF2S3, KIF11, COPB1, GRWD1, POLR3E, RPS29, SNRPF, NAA15, MRPS12, EIF6, NCBP2, DDX59, GTF3C3, RBX1, PSMA5, POLR3H, TUBB, RANGAP1, POLR1B, WEE1, OSGEP, TCP1, EIF2B2, RTF2, ECT2, DNM2, RPP14, NCAPH, DTL, PSMC6, DARS1, ATP6V1A, CIAO2B, RBM8A, PSMC5, CDC23, MAX, XAB2, ANAPC5, ARMC7, ATP2A2, PSMD14, WDR12, NPAT, COPA, CDC27, MRPL34, BANF1, SPC25, RPA2, POLR3B, UQCRC1, DHX9, NIFK, RPS18, RPL26, TSR2, GINS2, TNPO3, CSE1L, VMP1, NRF1, DDB1, CSTF1, NFS1, MTOR, LTO1, HAUS1, PMPCA, DDX49, PNO1, UTP20, RFC2, RBBP4, ANAPC4, EIF4A3, PSMC1, DAD1, EIF3D, PLK1, ZPR1, NPLOC4, TTF1, RPL23, RPL6, HSD17B10, EXOSC5, PRPF38A, CKAP5, RPL37A, PPIL2, EIF4A1, TP53RK, ACTR10, BRF1, GNL3, DDX56, DDX24, SNRPD3, NUP155, ALG11, BMS1, NEDD8, NUDT21, VARS1, POLR3C, DCTN5, AFG2B, HNRNPU, LSM4, PSMD2, PABPC1, VCP, EIF3I, RPL12, MRPL39, GFM1, ACO2, IARS1, BIRC5, SF1, PTPMT1, DDX52, SRSF3, CENPN, POLR1F, LAS1L, ALDOA, TPX2, CDC7, CHEK1, SMNDC1, SRP72, MASTL, HEATR1, RTCB, COPB2, VMA22, ETF1, CMPK1, ICE1, EIF2B4, NOL8, SNRPD1, MED9, RRM2, UBE2L3, RPL32, DDX46, PSMD3, GFER, SSRP1, DIS3, RARS2, CDT1, TARS2, PRELID3B, HAUS5, RPL15, MED27, MRPS14, RPL13, DDX27, TOP2A, DHX36, TAMM41, POLR2D, SNAPC3, CPSF2, NUTF2, TPI1, TXNL4A, RCC1, TAF1B, ABCB7, RPL29, PSMG4, WDR46, DDX10, RPL18A, DNAJA3, SNRPB, RPS27A, PHB1, UPF1, CDC45, HNRNPK, WDR77, WDR74, MOB4, PPP1R10, NCBP1, SMC4, GNB1L, NAA10, NOP16, NCAPG, SMU1, SNW1, MYBBP1A, NOL9, TSR1, TINF2, EPRS1, EIF2S2, EXOSC8, RFC3, RBM25, SDAD1, ANAPC10, POLD3, NOP56

Column: 41467_2024_49673_MOESM11_ESM.xlsx-Figure_4-Figure_4b
Genes (1480): SLCO4C1, DCTPP1, SCX, SPMIP1, LAMA5, NCEH1, CEL, TCP11L2, KIF12, PBXIP1, DDX21, MAP3K8, GLDN, TMEM91, GSDMD, NAALADL2, PTCHD4, CDK1, LYG1, ALCAM, NOXA1, ACRBP, UBE2T, GFY, NECTIN4, SESN1, FCGBP, NUPR1, MCM5, YPEL5, CCDC146, SH3GL3, EMG1, PMEPA1, NCAPD3, NAV2, C1QL1, CEMIP2, UPP1, KIF22, ACBD4, TUBB3, GPC2, LONRF3, CCDC92, CDCA8, ZNF112, APOBEC3B, AMH, JPH1, HAT1, ELL2, CLSTN3, STC2, PLA2G6, COMMD9, HBEGF, STK36, DHRS13, ICAM5, GPR35, PSMC1, MCM10, CDC7, CCER2, RAB17, TRAPPC6A, NBEAL1, RPS27L, MAST4, NR4A2, PCSK4, GCLM, NEIL3, CDC45, TRIB3, TRPV1, TMEM107, FAM111B, SGMS1, GPER1, ERCC6L, EPS8L2, CLIP3, ORC6, POLQ, TLE6, BORA, STIL, YJEFN3, TMEM178A, GSTCD, TSPAN19, CD55, HAUS6, KLHL31, KIF2A, JDP2, CLSPN, RFC5, CFAP410, HSP90AA1, BRSK1, H2AC6, PPP1R1B, ITGB4, TTBK2, PSAT1, ANP32E, HSPA4L, CYB5D2, BUB1B, CIT, ABCC2, MYBL1, SAT1, RNF26, C9orf50, RPS23, FAM117B, TMEM266, GRID2IP, TUBA1B, CCN1, EEF2KMT, NRP2, GRPR, CEP135, STAMBPL1, SLC1A3, HES1, BRCA1, IFITM1, CEP128, PLEKHA4, NTNG2, MDM2, GTF2IRD2B, KIF23, INTS3, DDN, TMEM200A, AREG, TBX18, CDKN2B, FANCI, STEAP1, ADAM32, DEK, SACK1D, ACP7, SH3KBP1, RUNX1, RBCK1, IL31RA, RADX, ADM, SERPINE1, SLC1A4, CENPQ, LEPR, FOSL1, SETMAR, ACACA, WFDC2, NR1D1, CDKN3, PRB3, SLC25A15, DNAAF1, PDLIM3, TUBGCP3, UHRF1, TICRR, PDCD4, APOE, CD70, BCAM, RYR3, ZBTB3, CCNA2, DNAJC5G, MYO7A, MT-CO3, SFN, ZNF358, BICDL2, ZWILCH, SENP1, FAM3C, MLKL, PREPL, CLDN3, TNS2, HAPLN2, H2BC5, WDR44, MAGEB1, GDF15, RNF141, AURKA, NDC80, PLK1, SYDE2, REL, TRIM54, MRPL23, DUSP1, L3MBTL3, LMO7, FHL2, PTPRM, MELK, FABP6, LRR1, SRGAP2B, SPRYD4, NDRG4, EME2, REPS2, KLRC4-KLRK1, STOX2, RFC4, GAL3ST4, ARHGAP11A, JUNB, CARD14, NDUFC2, RAB44, THBS1, PYROXD2, TMEM44, TRNP1, KIAA0319, ENC1, ESPL1, DES, ANXA10, MFSD2A, TAF5, TFRC, KCNG1, PIERCE1, F10, TMEM150A, MAPT, ERN1, CAPN6, ZNF714, ORC1, PTAFR, SIPA1L3, ARL4C, CKAP2L, NOG, MTHFD2, RNASEH1, NAA15, C3, RFC3, ALDOC, DNMT1, CKAP2, SEMA3B, GEM, SHANK1, HRNR, RGS16, RALGDS, PLCB4, PTCH2, AHNAK2, MPHOSPH9, ALG10, GAS2L3, RAPSN, CENPI, TACC3, SLC43A2, SLC16A5, NUP58, GPSM2, APOLD1, ZBTB10, HGFAC, CUTA, KLHL24, LAMB2, COL27A1, EPS8L3, IRF7, FBXO5, EME1, CRPPA, CENPH, PNPLA7, PRPH, FNDC11, IFIT2, SSBP3, HERPUD1, CEP97, REC8, GIPR, MFNG, PROS1, TNFAIP3, KIF18A, INSL3, BUB1, BAIAP3, NRP1, MCM8, RAB31, EXD3, USP31, TOPBP1, CYP4F12, IQCN, S100A5, ZNF350, KIF20A, HSF4, PAQR6, IL17RE, STRC, B3GALT1, ZDHHC11, PGGHG, DDIT4L, VEPH1, DCK, IFI6, RCBTB2, PJVK, PSMD11, ARTN, FLNC, RAPH1, HMGA1, SCG2, SLC25A11, WDR4, PRAM1, CHAF1A, CHD4, PRR22, THAP10, MCRIP1, TROAP, TM4SF18, TRIP13, KIF14, MINDY1, SIPA1L2, RUMY2, EPHA2, IL18, RGS6, BRCA2, GADD45A, TTF2, DUSP5, CLIC2, ANGPTL4, URB2, COL1A1, ARG2, RNF43, PHF19, SPAG4, NDRG1, IQGAP3, KIF5B, TMEM238, LURAP1L, HSPA5, PRF1, LCORL, ASIC3, ACSL5, KLF9, UBQLN1, GBP2, BATF2, AUNIP, ELF5, NKPD1, TMC7, RACGAP1, ATOSA, DPCD, GINS1, GAL, PARPBP, TUBA4A, ABCC3, VARS2, MGST2, LEMD1, ZW10, COL7A1, UBE2C, PCK2, ARHGAP18, SNTB1, ZC3H6, APOBEC3G, HEXD, NEURL1B, ANTXR2, NDC1, PCLAF, MALT1, SNRPA, C1QTNF6, PAQR8, SNCG, PRR11, FOXD4, PRSS27, ID3, CEP57L1, SLC7A11, MIS18A, COX6B2, DECR1, N4BP2L1, PLXNB1, ITGAX, BCL3, TRIM73, COL4A3, KCTD21, PIGQ, DIAPH3, PKD1L2, PYY, FIGNL1, RAD51C, CLIC3, COL13A1, ITGA6, SULT2B1, CYTH2, OBSCN, PIGK, WDR43, MAFK, TNFSF9, SPTSSB, CENPO, SP110, CTXN1, RGCC, OR51B4, TTK, AKR1C3, BOLA2B, LIN7B, FOXM1, SLC5A3, MED22, HKDC1, FSD1, SEC14L5, GSTA4, SMAD7, LAMP3, RHOBTB3, PCMTD1, EIF1AY, PPARA, ANKRD24, SAMD13, GJB3, AARS1, TMT1B, LIPG, HMGN5, DOK3, EMP1, SOX4, HNRNPA2B1, SESN2, TPBG, LIPH, UBASH3B, KNL1, SHFL, GALNT5, SLC6A9, ZFP36L2, PLEKHB1, IRS2, CPA4, CTPS1, HOXA3, LFNG, RGS2, NFKBIA, ZBED2, SPC24, CDA, LIN54, GOLGA7B, ALDH1A2, SMAD6, ARRDC3, ASTN2, SCAPER, CDCA5, CLK4, IRAK1, FAM110C, EFCC1, LAMC1, NCAPH, MTMR6, PHF24, PDZD7, CDC25C, BMF, TACSTD2, BEST4, CBLC, TBC1D31, TPGS1, PODXL2, KIF20B, ASPM, MLXIPL, MAMDC4, ABCB10, ARID5B, VRK1, GOLGA8A, CAP2, MERTK, HASPIN, CKS1B, SGO1, SEC31B, BMP4, LVRN, UTP14A, WDR62, NEK2, ABCA1, CFAP20DC, SRGAP1, RNF182, CACYBP, NLRP6, SPAG5, RGL3, NUF2, SPAG9, TCP1, PTK6, FDXR, ABRACL, MND1, SOCS2, GLRX3, POLR3G, GALNT9, HNRNPA1L2, LSM3, CDCA4, TP53, CA8, BCL2, LRRN4CL, FAM227A, EML2, YTHDC1, LOC102724594, NPW, CLIP4, GSN, STXBP5L, KIF21B, LMNB2, WDR77, CR2, LRP1, IARS1, KRT15, PCGF6, FBXO32, CENPF, DDIAS, ELK3, PSMD2, COL17A1, DMBX1, GSTM2, ANLN, PYGM, SELENOP, YAE1, MSTN, PIK3R1, PEG10, SPACA6, SYT5, ORAI3, CA11, TCP11L1, EPHB6, COBLL1, GABRQ, ANXA9, DTX1, BAIAP2L2, RNF19B, FOXP1, TJP3, KNDC1, ALYREF, MC1R, DDX46, RABEP2, NCAPG, DCLRE1A, GPD2, CHUK, SARDH, ADM5, PDGFA, S100A4, SULT1A2, DRAXIN, MAP1A, VSNL1, GNG2, PTPDC1, BRIP1, PIMREG, CCDC186, SHC3, TNFRSF10B, PILRA, TNFRSF25, NAP1L4, KIF4A, TGFA, GARIN5A, DMPK, ALPK3, FUS, ZP3, TFDP2, CLMN, JADE1, NPHP3, PPARGC1B, ERMARD, ZNF117, LMF1, AMN1, PARD6A, POLD3, AVPR2, POLN, CPEB2, SNAI2, IL11RA, SRBD1, HK2, TCOF1, SPDL1, NTF3, APBB3, SDC4, ZNF704, SLC29A1, CDCA3, FANCG, MT1E, MICALL1, APBB2, SYT12, RFC2, NLGN3, MECOM, TMCC2, ITGB8, TNNT2, PGP, CWF19L2, DSCC1, PAG1, HMGN2, NUDT17, NEMP1, POLH, SLC26A1, ADSS1, IGFBP3, METTL25, POPDC3, CYB5B, LONRF2, TMEM132B, RAD18, TMPRSS13, APOBEC3H, PRSS22, MEF2C, RBBP8NL, CARNS1, B3GALNT1, EPS8L1, EPDR1, FLYWCH1, GRIN2C, PRKAR1B, SPATA20, ZNF708, PLK4, PLAC9, MXD1, COL6A1, ABCG2, TBX2, GRHL1, ZMAT3, ODAD1, CHMP1B, CREBRF, SHC2, TRIM29, GPRC5C, EPAS1, MICAL1, INPP5D, CFAP74, MT-CO1, APOL6, SULT1C2, STAT6, DSN1, CCDC187, ASPH, AXIN2, SERPING1, CCT5, CRY1, SHCBP1, ADRB2, SEMA3A, FGF2, TPX2, LRP1B, SNAPC3, NCAPG2, UNG, FERRY3, SLC12A4, HEG1, TP53I3, COX15, DGKH, ARL14EPL, RORC, TOR3A, NUDCD1, OAS1, PSD3, YPEL1, PRDM1, SGK2, SLC16A14, NT5M, PDE2A, WARS1, FOLR1, CSE1L, NADSYN1, GRB7, DDB2, TTLL3, CFAP44, GCNT3, MED20, HSD17B1, CACNA1G, RMI1, USP37, SLC2A3, POLA2, EGR3, KRT13, ARMH1, BTN3A3, APOD, MFAP2, ATP1B1, MYH7B, GINS4, DYNLT4, GDPGP1, KDM7A, QRICH2, ACAT2, NR2F1, KIF24, ABTB2, TXNRD1, RB1, ACTA2, HMGB2, HSH2D, PELO, CEP55, ZNF428, CYSRT1, C18orf54, SAMD4A, TRAIP, SERPINF1, CDCA2, NRGN, CACNA1A, SATB1, GINS2, KLF4, ZNF480, EEIG2, BFSP1, CCNG2, ARHGEF28, BTBD19, AURKB, NOP53, ASNS, ARRDC4, DDIT4, CCSAP, CEACAM1, TTC21A, BDH2, CATSPERG, TMSB15A, MAPK15, EIF5, RHOF, PTTG1, HRK, BCAR3, REM2, AVPI1, MTFR2, RBPMS2, TSPAN1, GTF3C6, CHRNA10, CCDC74B, EGR2, SCNN1D, LGALS3, DEPTOR, GALNT18, CCAR1, DUSP6, C1QTNF1, NUP155, SMIM11, MID2, CENPK, LPXN, TEKT3, CORO1A, ANKK1, RRM1, WNT16, KLHDC7B, MCMBP, LRMDA, REEP1, ZFTA, POGLUT3, DHRS2, CENPP, ERRFI1, CIP2A, RANBP1, FUT3, CDC25A, CHN1, SLC7A8, SMIM29, B4GALNT1, CLDN7, PCMTD2, PBK, DLX1, GPR153, UTP20, RINL, CDC20, BST2, HMMR, LMBR1L, STAG3, MT-CYB, NIPA2, PXN, LOXL1, FAIM, PUM3, C17orf113, GGT7, IDH3A, PLAU, SPARC, PARP10, APOBEC3F, CHAF1B, PNRC1, RASL10A, TRIML2, OSGEP, CEMIP, MEX3A, STMN1, MANEAL, CLEC18B, PHF7, YPEL3, FAM167B, INCENP, CD300A, MROH7, CENPN, RASA4, C22orf23, PRDM10, KIF11, DKK1, ATP8A1, SYNE3, CYP24A1, IPO11, ATF6, CDKN1C, FTH1, SLC29A4, CSMD3, HTR1D, MEX3B, RRAD, RSPO4, ZNF695, LGR6, DBP, E2F8, GPATCH4, ZNF862, CALB2, DENND6B, GPR68, DDX18, LYPD5, RRN3, HID1, PRELID1, ZNF224, CCDC39, MEIS3, SEMA4B, PLIN4, SNRNP40, EXO1, EDA2R, NFATC3, UNC5CL, TIMM17A, TUBA1C, NIBAN1, PALLD, DTL, WNT7A, PDIA6, RAB40B, NCMAP, SLC7A1, FAM151A, TUBB2A, CDC6, SDC1, TM7SF2, SGO2, CRABP2, FAM50B, H4C9, SERTAD2, CD37, CAPS, DEPP1, POU2F2, NOCT, GPRC5A, PAQR5, SLIT1, TRIM22, PKMYT1, PRX, HOXB5, MYBL2, NTN5, MIMS2, ACVR1C, MCM4, FBLIM1, RREB1, USP1, ASAP2, FBXO44, SLC20A1, CENPW, TSR1, CHAC2, CA2, SLIRP, HYOU1, RAPGEF4, MYD88, TMPRSS4, LRATD2, NAPSA, ARHGAP33, AOC1, GTSE1, ASF1A, PPM1N, BANK1, GOT1, MEGF6, KLF11, NLRP1, BHLHE40, ARSD, SYNRG, F5, LGALS9, TXNDC12, MT-ND4, BHLHE41, HYAL1, TCN1, CTSK, TLE1, GAL3ST1, CENPM, MCM3, ZNF276, FKBP4, PSME3, DUOX1, IL1RAP, UBE2S, MT-CO2, ZNF251, UGT8, DDIT3, TOMM40L, NPAS1, SPRR2D, ATAD3C, TUBE1, EPOR, RUMY4, ACOT11, ATOH8, ADGRF1, SLC6A20, LAMA3, GSDMB, CD96, RPA3, ASS1, TCF7L2, AQP3, GLIS3, TRPV6, DEGS2, HSPH1, ZNF469, TRHDE, LRRC75B, DCLK1, RAD54B, WWC2, ATP2A1, FOXD1, FOXL1, MAD2L1, EFR3B, DNER, ACAP1, FBXO48, CHURC1, SH3TC1, KRT80, LRRC37A3, ANGPT4, TMEM74B, NR4A1, SERPINA5, SULF2, SEMA6C, ABTB1, PSMD7, PROM2, ARMC12, ID2, SAMD5, ZGRF1, SLPI, SLC6A13, KPNA2, LAG3, RAD54L, MARCKSL1, C1RL, CRIM1, TRAPPC5, POLR3K, TNNC1, JUN, YARS1, LRG1, ADAMTS10, GCOM1, TECTA, THBS3, BARD1, E2F7, DRP2, CYP4F11, CDCP1, PXDN, ZWINT, OXCT1, ULBP2, WNT9A, BDNF, H3C6, FANCD2, TNFRSF10C, BAMBI, SLCO3A1, CCDC15, RUMY3, SUSD2, CRACDL, PBX1, WBP1, SELL, WDR76, PARP9, CMTM3, CENPA, ETS1, IFIT1, KLHL35, E2F2, IDUA, ZNF789, VIPR1, TIPIN, KLRK1, B4GALT6, KMT5A, CCT4, MDGA1, FBXL20, ENO2, SEMA4A, CD22, CEACAM19, EEA1, UBALD2, BEST1, SMC1A, ARHGAP30, CHAC1, PDIA4, NKD2, BCO2, ETV1, FAS, AHRR, PJA1, PHLDA3, MAN1A1, FAM20A, CORIN, PPP1R14C, LTK, DEPDC1B, PADI3, IRAG1, ADAMTS13, AP4S1, ANO9, DHRS11, ZSWIM4, MSH2, CCP110, RAB36, VRK2, TUBA1A, PPP1R26, ATF5, UTP4, NT5E, CALCOCO1, SLC12A9, CALHM3, FGF17, RUMY1, SLC35F3, SORBS1, KLRC2, SMC2, RFWD3, TNFSF18, AFAP1L1, LASP1NB, NFATC4, DLGAP5, KNSTRN, NUDT1, ZDHHC11B, EZR, STING1, QKI, PRKDC, CALU, FANCB, FN3K, RAD51AP1, POLA1, TANK, RNF152, PAM, ARFGEF3, ATG9B, NMI, LAMB3, MUC19, DRD1, ZFHX2, GTPBP2, KIF15, DGKG, KCND1, FBXO36, EDEM1, HEPH, EFNA1, MMRN2, TMEM200B, EFNA4, CDKN2C, ODC1, IKBKE, HDAC9, PRPS1, MEF2D, IGSF9, NEIL1, ZSCAN12, OIP5, FANCE, KIF18B, SPOCD1, CD33, IL6R, DBF4, LENG8, PARVA, ANKRD1, SKA3, ZFP36, ABTB3, SYNPO, CENPE, BRF2, LRRC59, ASF1B, LYNX1, ITGA3, FOS, VWA1, SMC4, FEN1, MUC13, TOP2A, HSPG2, GPN3, PSPN, CAMK2D, LOXL2, F3, SOWAHB, RASIP1, METTL4, KBTBD8, FNDC10, OLFM2, MYO15A, CXCR4, TMTC2, SYTL1, UROS, TIMM21, RPL22L1, STK17A, CCNB2, ARHGEF39, SLC6A16, TMT1A, MYO15B, CYP4F3, DOC2A, ANKRD33B, CEP152, FIRRM, CUBN, ALS2CL, FBXO2, ADAMTS14, CLK1, CFAP57, MXD4, STK40, MIS18BP1, NMU, CTHRC1, GPAT3, ADAMTS7, PIF1, NUP153, CEBPG, CDT1, FRAT2, FBN1, TYMS, EIF2S1, ATAD3A, HSPA13, GDI1, FAT4, PGBD2, APOL2, ERN2, GATA2, SH2B3, SCUBE1, ARHGAP19, RHBDL1, OVGP1, ABCA12, SEMA6A, RRM2, CCNB1, KCNB1, WDHD1, AJM1, PDE4B, AKAP17A, HJURP, FA2H, LAMC2, SASS6, BIRC3, IFIT3, CITED4, FOSB, PLXDC1, MMP14, MTBP, PIK3IP1, TMC6, RCAN2, PRKAB2, SLC16A6, AFG2A, OGFRL1, MARF1, PLAUR, TIMP3, KDM5B, HS3ST3B1, C5AR1, CACNB4, STARD8, GJB2, KIF2C, CALML6, SAMD11, CDKN1A, MYOM1, BBC3, ZBTB18, YPEL2, PLK3, ID4, GAS6, GNAL, DUSP4, PPM1K, HSD11B1L, TNFSF4, BIRC5, MUC12, CCDC78, BTG2, PRKCG, C1orf116, MAML3, SMIM10L2A, CDKN2D, IFT140, ATAD2, SPNS3, ZNF132, MCM6, CYP4F2, GPR87, FOXL2NB, ANGPT2, ERFE, CEP85L, CARS1, ADGRB1, TK1, MKX, ANXA3, ANK1, FER1L5, WNT4, DUSP2, ATG12, SLC44A5, GMPPB, GPATCH11, ECT2, SSRP1, FAM229A, HOXC9, SBSN, RUNDC3A, MKI67, CDR2, CENATAC, PRIM1, WNT7B, PLGLB1, SMIM14, COL12A1, PKIB, ESCO2, B3GNT5, RRM2B, COL4A5, WDR97, YBX2, SDF2L1, MACIR, SUV39H1, TP53INP1, PSMD1, COLQ, POC1A
